Source: Rummagene, which extracts columns of genes from supplementary tables. Genes are given as human symbols even where the study used another organism, and not in the table's order.

Genes (10): DGKI, ESR1, GRK3, IFNG, IGF1, IL15RA, IL16, RNF2, TNF, TYK2
Column: 1471-2164-6-160.nxml--Unnamed_0
Caption: were chosen to represent a range of identities between rhesus and human sequence – 9**1**  Percent identity of 10 sequences obtained using the primers developed for this project with genomic DNA from rhesus macaques, cynomologus monkeys, baboons and vervetsGeneIGF1ESR1IFNGDGKIRNF2ADRBK2IL15RATNFIL16TYK2Mean

Paper: PMC1314899
